Paper: PMC4025896
Source: Rummagene, which extracts columns of genes from supplementary tables. Genes are given as human symbols even where the study used another organism, and not in the table's order.

Column: v2.xml-Table_1-Gene
Genes (6): IRF6 MAFB MSX1 PAX7 FOXE1 TGFB3
